Gene lists read by software from the paper's tables and supplementary files (Rummagene). Names were converted to human gene symbols, whatever the organism studied; row order is not kept.

Genes (29): SCGB1A1 GPM6A STXBP6 SLC6A4 NCKAP5 FAM107A TNNC1 SOSTDC1 TMEM100 SFTPC AGER CA4 HS6ST2 SPINK1 MMP12 WIF1 COL11A1 SPP1 FABP4 GKN2 RTKN2 ADRB1 CLIC5 ADH1B FCN3 CTHRC1 MMP1 EDNRB CLDN18
Column: medscimonit-25-4333.nxml--Gene_symbol
Caption: genes is shown in Figure 5. Twenty-two dysregulated genes were correlated with patient prognosis (**Table 3**)  Survival analysis of the 29 included genesADH1BADRB1AGERCA4CLDN18CLIC5COL11A1CTHRC1EDNRBFABP4FAM107AFCN3GKN2GPM6AHS6ST2MMP1MMP12NCKAP5RTKN2SCGB1A1SFTPCSLC6A4SOSTDC1SPINK1SPP1STXBP6TMEM100TNNC1WIF1

Paper: PMC6582684
